Gene lists read by software from the paper's tables and supplementary files (Rummagene). Names were converted to human gene symbols, whatever the organism studied; row order is not kept.

Genes (17): VPS35 DNAJC6 HTRA2 DNAJC13 LRRK2 PINK1 PRKN PARK7 FBXO7 UCHL1 CHCHD2 VPS13C SYNJ1 ATP13A2 PLA2G6 GIGYF2 EIF4G1
Column: fnana-12-00113.nxml--Locus
Caption: Until date, a total of 23 loci and **1**  Summary of genes associated with Parkinson’s diseaseSNCAPARKINUnknownUCHL1PINK1DJ-1LRRK2ATP13A2GIGYF2HTRA2PLA2G6FBXO7VPS35EIF4G1DNAJC6SYNJ1DNAJC13CHCHD2VPS13CGBAMAPT

Genes (19): PARK7 LRRK2 ATP13A2 VPS13C SYNJ1 FBXO7 UCHL1 PLA2G6 GBA1 DNAJC13 SNCA VPS35 EIF4G1 PINK1 HTRA2 DNAJC6 CHCHD2 MAPT GIGYF2
Column: fnana-12-00113.nxml--Gene

Paper: PMC6306622
